Gene lists read by software from the paper's tables and supplementary files (Rummagene). Names were converted to human gene symbols, whatever the organism studied; row order is not kept.

Genes (5): IL2 GAPDH IL6 IL17A TBX21
Column: ao4c07915.nxml-Table_1-gene

Paper: PMC11500133
